Source: Rummagene, which extracts columns of genes from supplementary tables. Genes are given as human symbols even where the study used another organism, and not in the table's order.

Genes (15): FGFR2, KIT, PIK3CA, PDGFRA, MAP2K1, EGFR, NRAS, ALK, IDH2, MET, GNAQ, BRAF, KRAS, IDH1, GNA11
Column: pone.0193802.s002.xlsx-Table_S2-Gene
Caption: region, and 32 of these are SNVs present at low VAF, predominantly between 1%-1.3% (**S2 Table**)  Tru-Q7 (Horizon) reference DNA mutations.A full list of validated mutations covered by the InVisionFirst panel are listed along with Horizon’s validated variant allele fraction. All 39 variants are grouped by type.(XLSX)  Click here for additional data file

Genes (36): ERBB2, STK11, CTNNB1, NTRK3, ALK, MET, GNAQ, KIT, ESR1, AKT1, GNA11, FGFR1, PTEN, CDKN2A, MAP2K1, PIK3CA, GNAS, ROS1, IDH1, GATA3, MYC, PDGFRA, NFE2L2, FGFR3, HRAS, TP53, KRAS, U2AF1, IDH2, NTRK1, FGFR2, NRAS, BRAF, EGFR, CCND1, PPP2R1A
Column: pone.0193802.s001.xlsx-Table_S1-Unnamed_1
Caption: gene fusion events including the key mutations in EGFR and ALK and ROS1 fusions (**S1 Table**)  Details of the 36 genes targeted by InVisionFirst and which variant types are assessed for each gene.All exons covered for SNV, indel and CNV analysis are described. All introns and exons covered for fusion gene detection are described.(XLSX)  Click here for additional data file

Genes (6): ALK, EZR, ROS1, SLC34A2, EML4, SDC4
Column: pone.0193802.s001.xlsx-Table_S1-InVisionFirst_Fusion_coverage

Genes (8): BRAF, KIT, ERBB2, CTNNB1, EGFR, MET, PTEN, TP53
Column: pone.0193802.s007.xlsx-Table_S7-Unnamed_1
Caption: by SeraCare containing eighteen indels targeted by our panel ranging from -24bp to +12bp (**S7 Table**)  List of all targeted indels in the custom SeraCare indel control material and comparison of SeraCare dPCR VAFs with average VAFs determined by InVisionFirst.(XLSX)  Click here for additional data file

Paper: PMC5854321
